Paper: PMC12525017
Source: Rummagene, which extracts columns of genes from supplementary tables. Genes are given as human symbols even where the study used another organism, and not in the table's order.

Column: ijms-26-09392.nxml-Table_1-Genes
Genes (5): ACTB, FAS, KLK15, PPARGC1A, SIRT1
